Gene lists read by software from the paper's tables and supplementary files (Rummagene). Names were converted to human gene symbols, whatever the organism studied; row order is not kept.

Genes (7): RBPJ CREM EGR1 ZNF263 JUNB ZNF460 FOXP2
Column: ADVS-12-2412233-s001.docx-1-Transcription_factors_1

Genes (8): FOXC2 KLF15 ZNF384 ATF7 E2F6 MEF2A EGR3 CREB3L4
Column: ADVS-12-2412233-s001.docx-1-Transcription_factors_2

Genes (10): JDP2 FOXF2 KLF5 MEF2C FOXK1 ATF3 ZNF460 ZNF384 MEF2A TFDP1
Column: ADVS-12-2412233-s001.docx-1-Transcription_factors_3

Genes (23): NDUFV1 JDP2 EGR1 GAPDH FOSB CYCS METTL14 HAVCR1 FOXC2 MEF2D KLF16 LCN2 YME1L1 STAT5B ACADM ATP5F1A MEF2C HADHA METTL3 MT-CO2 RBPJ MEF2A CPT1B
Column: ADVS-12-2412233-s001.docx-3-Gene_human

Genes (18): NDUFV1 JDP2 FOSB STAT5B METTL14 FASN METTL3 MEF2D RBPJ LCN2 FOXC2 YME1L1 EGR1 MEF2C KLF16 HAVCR1 MEF2A ACADM
Column: ADVS-12-2412233-s001.docx-4-Gene_mouse

Paper: PMC11809329
